Source: Rummagene, which extracts columns of genes from supplementary tables. Genes are given as human symbols even where the study used another organism, and not in the table's order.

Genes (16): ADAM8, ANXA1, GPR137, KCNH1, KLF8, MACC1, MRPL58, MYO6, NOB1, PPM1D, PPP4R1, RPS15A, TCTN1, TPD52L2, USP39, ZFX
Column: LSA-2021-01203_Supplemental_Data_1.xlsx-All_SGK_Corpus_articles-Primary_protein-coding_gene_mentioned_in_title_abstract; LSA-2021-01203_Supplemental_Data_1.xlsx-Problematic_SGK_Corpus_articles-Primary_protein-coding_gene_mentioned_in_title_abstract; LSA-2021-01203_TableS1.xlsx-Single_Gene_Knockdown-Primary_protein-coding_gene_first_gene_if_multiple_studied

Genes (256): ABCG2, ACKR3, ACVR1, ADAM10, ADAM9, AKT1, ALCAM, ALDH1A1, AMOT, ANK2, ANXA3, APOBEC3B, AQP1, AQP4, ARB2A, ARF1, ATAD2, ATM, B3GNT8, BARD1, BAX, BBC3, BCL2, BCL3, BID, BLCAP, BMF, BMI1, BMP6, BRCA1, CAP1, CASP3, CAV1, CBX4, CCND1, CCR7, CD274, CD276, CD44, CDK1, CDK4, CFLAR, CHAF1B, CHEK1, CIP2A, CKS1B, CLDN4, CMTM8, COL11A1, CREB1, CTBP2, CTH, CX3CL1, CXCL8, CXCR4, DDIT3, DEDD, DKK1, DKK3, DNMT3A, DUSP1, E2F1, E2F3, EGFR, EGR1, EIF4A1, EIF4E, ELF5, ELK3, ELOB, ENOPH1, ESR1, ETS1, FAIM2, FAP, FASN, FBXW7, FCGR1A, FFAR4, FGF11, FGF8, FIGNL1, FLOT1, FLT4, FOXC2, FOXM1, FOXO1, FOXQ1, FPR2, FTO, GAL, GMFG, GNL3, GPER1, HAVCR2, HAX1, HGF, HIF1A, HMGA2, HMGN2, HMGN5, HOXA7, HOXB9, HOXD10, HOXD8, HSPB8, IFNA1, IGF1R, IGFBP3, IGFBP7, IL17A, IL18, IL6, IL9, ILK, ING2, IRAK1, ITGA4, ITGB8, JAK1, JAK2, KIT, KLF2, KLF4, KLF8, KMT5A, KRAS, LARP1, LGALS1, LIMK1, LOXL2, MACC1, MAP1LC3A, MAPK7, MAPK8, MCM2, MDM2, MET, MMP2, MMP9, MRPL58, MT-CO2, MTDH, MTSS1, MYC, MYO10, MYO6, NANOG, NDUFA13, NEDD9, NET1, NOB1, NOTCH1, NOTCH2, NOX5, NRIP1, NSD2, NTRK2, NUDC, OCLN, OLR1, P2RY2, P4HB, PADI4, PARK7, PARP1, PDCD10, PDLIM5, PDPN, PEG10, PGAM1, PHB1, PIK3R1, PIK3R2, PIK3R3, PIWIL2, PLAC1, PLEKHO1, PLK1, POU5F1, PPARG, PRAG1, PROM1, PRSS50, PSMD10, PTEN, PTK2, PTPRJ, RAB23, RAPGEF3, RASAL1, RASGRP3, RASSF5, RBM5, REC8, RHOC, RPL23, RPN2, RSF1, RUNX2, RUNX3, S100A8, SENP1, SEPTIN7, SETD7, SETDB1, SGK3, SGPP1, SIK1, SKA1, SKP2, SLC3A2, SMAD3, SMC1A, SNAI2, SOX2, SOX9, SP1, SPARC, STAG2, STAT3, STC1, STIM1, STOML2, TACC3, TBXT, TCEAL1, TGFB1, TGFB2, THY1, TIMP2, TIPE2, TNF, TNFRSF21, TRAF4, TRAF5, TRAF6, TRIAP1, TRIB2, TRIM14, TRIM29, TRIM59, TXNIP, UBE2C, UHRF1, USP39, VEGFA, VSIG4, VTCN1, WNT10B, WNT3, WT1, XIAP, YAP1, ZEB2, ZFAND4
Column: LSA-2021-01203_Supplemental_Data_5.xlsx-Problematic_Oncology_Reports-Primary_protein-coding_gene_mentioned_in_title_abstract

Genes (30): ABCC1, ADAM19, CASP3, CCN2, CCND2, E2F3, ERBB3, ERG, FLI1, FSCN1, IGF1R, MYC, MYO5A, NRAS, PAK1, PDK1, PLCE1, PPP1R12A, RAD18, RIOK2, RPS6KB1, RTKN, SMAD3, SNAI2, SOX11, SOX2, TAGLN2, TP53, TUSC3, ZEB2
Column: LSA-2021-01203_Supplemental_Data_2.xlsx-All_miR-145_Corpus_articles-First_protein-coding_gene_mentioned_in_title_abstract

Genes (24): ABCC1, ADAM19, CCN2, CCND2, E2F3, ERBB3, ERG, FSCN1, IGF1R, MYC, NRAS, PAK1, PDK1, PLCE1, POU5F1, RAD18, RPS6KB1, RTKN, SMAD3, SOX11, SOX2, TAGLN2, TUSC3, ZEB2
Column: LSA-2021-01203_Supplemental_Data_2.xlsx-Problematic_miR-145_Corpus-First_protein-coding_gene_mentioned_in_title_abstract

Genes (91): AKT1, B3GLCT, B4GALT1, BAX, BCS1L, BIRC5, BRIP1, BRK1, BTD, CASZ1, CCN4, CCND1, CD2AP, CDH5, CEBPB, CEP131, COL5A1, CTCFL, CXCL12, CXCR4, DLL1, DSPP, ECSCR, ERBB2, ESR1, FADD, FBN1, FMO3, FOXP3, GNA13, GNAO1, GSK3B, GSTM1, HBA2, HK1, HNRNPA1, HSD17B3, HTR3B, IGF1R, IGH, IL12B, IRF2, ITSN1, KIR2DS1, KLF5, KMT2A, LATS2, LGMN, MED19, MRPL58, MTHFR, NAMPT, NPPA, NUCB2, OIP5, PAK1, PARP1, PHGDH, PLEKHA5, PTEN, PTGS2, RAB18, RAB27A, RACK1, RDH12, REG3A, RGS17, RUNX1, RUNX3, SATB2, SGMS1, SLC19A3, SMAD2, SOCS3, SOX10, TBX1, TBX3, TCF7, TERT, TFAM, TFF1, TGFB1, TP53, TPI1, TPO, TUBB3, UBC, VDR, VEGFA, YWHAE, ZEB1
Column: LSA-2021-01203_Supplemental_Data_4.xlsx-Problematic_Gene-Primary_protein-coding_gene_mentioned_in_title_abstract

Genes (14): ACTB, ADAM8, CTNNB1, FPR2, GAPDH, KCNH1, KLF8, MACC1, MRPL58, NOB1, PROM1, RPS15A, TPD52L2, USP39
Column: LSA-2021-01203_TableS1.xlsx-Single_Gene_Knockdown-Claim

Genes (27): ACTB, ANLN, ASL, CCP110, CELF1, CMTM3, CTNNB1, CTNNBIP1, F8, FPR1, GYPC, HDGF, IRF8, KCNT1, KLF8, KLK14, MACC1, MICAL3, NOB1, PNO1, RBBP6, RPSA, SMAD3, TAB2, TPD52L2, ZFP36L2, ZFX
Column: LSA-2021-01203_TableS1.xlsx-Single_Gene_Knockdown-Verified

Genes (22): ADAM19, CCN2, CCND2, E2F3, ERBB3, ESR1, FSCN1, IGF1R, MYC, NRAS, PAK1, PDK1, PLCE1, POU5F1, RAD18, RTKN, SMAD3, SOX11, SOX2, TAGLN2, TUSC3, ZEB2
Column: LSA-2021-01203_TableS1.xlsx-miR-145-Primary_protein-coding_gene_first_gene_in_title_if_multiple_studied

Genes (19): ACTC1, BMI1, CACNB2, CATSPERB, CFLAR, CHSY3, FOXC1, FSTL4, GAPDHS, HMGA2, IGF1, KCNJ6, KLF7, NPRL3, SERPINI1, SLC6A9, TACC2, VEGFA, ZNF81
Column: LSA-2021-01203_TableS1.xlsx-miR-145-Verified

Genes (35): ANXA2, BRD4, CCND2, CD44, CUL4A, DKK1, EZH2, FANCL, FBXW7, GJA1, GSTP1, HDAC1, HMGB1, HOXB13, IL6, ITGB8, KLF6, KRAS, MAP3K10, NOX1, PARP1, PDCD4, PEBP4, PLAC8, PRKCE, PROM1, PTBP1, PTEN, SMURF2, SOS1, SRC, TFAP2C, TNFAIP3, WIF1, WNT5A
Column: LSA-2021-01203_TableS1.xlsx-Cisplatin_Gemcitabine-Primary_protein-coding_gene_first_gene_if_multiple_studied

Genes (28): ABCB1, ABCG1, ABCG2, ACTB, CASP3, CD274, EPHA2, ERCC1, EZH2, FANCL, GAPDH, GLI1, HGF, HMGB1, ITGB8, MDM2, PDCD4, PEBP4, PLAC8, PTEN, RHOH, SOX6, SRC, STAT3, TNFRSF12A, WIF1, WNT1, WNT5A
Column: LSA-2021-01203_TableS1.xlsx-Cisplatin_Gemcitabine-Claim

Genes (42): ABCB1, ABCG2, ACTB, ASB10, B2M, BCL2, CATSPERB, CDK1, CGNL1, DESI1, EXOC7, FANCD2, GALNT16, GAPDH, GAPDHS, GPC6, HIF1A, IL1B, LOC107987464, LSM2, LSM5, MANBA, MAPK8, MARK3, MARK4, MBD1, NDUFV2, NOTCH2, OBSCN, PEBP1, PKM, PLCD1, PNPLA7, POU6F1, RAD18, RECQL5, RNF212, SDHB, SETDB1, SMURF2, SNX29, ZNF75A
Column: LSA-2021-01203_TableS1.xlsx-Cisplatin_Gemcitabine-Verified

Genes (87): AKT1, B3GLCT, BAX, BCS1L, BMP1, BRIP1, BRK1, BTD, CASZ1, CCN4, CCNB2, CCND1, CD2AP, CD34, CDH1, CEP131, COL5A1, CTCFL, CXCL12, CXCR4, DLL1, DNMT1, DSPP, ECSCR, ERBB2, ESR1, FADD, FMO3, FOXP3, GNA13, GSTM1, HK1, HNRNPA1, HSD17B3, HTR3B, IL12B, ITSN1, KIR2DS1, KLF5, KMT2A, LATS2, LGMN, MED19, MMP13, MMP14, MRPL58, MTHFR, MYD88, NAMPT, NEUROG3, NKX2-5, NOTCH1, NPPA, NUCB2, PAK1, PARP1, PHGDH, PLEKHA5, POU5F1, PTEN, PTGS2, RAB18, RAB27A, RACK1, RDH12, REG3A, RGS17, RUNX3, SATB2, SGMS1, SOCS3, SOX10, SP1, TBX1, TBX3, TCF7, TFAM, TFF1, TOP2A, TP53, TPI1, TPO, TUBB3, VDR, VEGFA, YWHAE, ZEB1
Column: LSA-2021-01203_TableS1.xlsx-Gene-Primary_protein-coding_gene_first_gene_if_multiple_studied

Genes (95): ABCC4, ACTA1, ACTB, ACTBL2, ACTG1, AKT3, APOB, AREL1, ARHGAP35, ASPHD2, BCL2, CASP3, CASP8, CCN5, CDK6, CEMIP, CPNE4, CPXM2, CTNNB1, CUX1, CYP1A1, DAG1, DDX51, DLGAP2, DMXL1, DNMT1, DNMT3A, DPY30, DPYS, E2F1, EDN1, EGFR, ENOX1, ERCC2, FBN1, FGFR1, FOXA3, FOXO3, GABRB2, GAK, GALNT16, GAPDH, GAPDHS, GDA, GJB4, GLP2R, GNAO1, GSE1, GSTM1, GSTT1, HBA1, IL10, INPP5F, INSIG2, IRF2BP1, IRF8, KIR2DL1, KRAS, MCC, MCL1, MED19, MEF2D, MMP3, NCOA7, NDRG4, NKX6-1, NLGN1, NME1, NSD3, P3H2, PTEN, RPL37A, RPS18, SCIN, SGK2, SINHCAF, SLFN5, SMAD6, SP3, SSTR2, STAB2, STARD4, STYXL2, TBCK, TBX5, TFAM, TIMP1, TLN2, TMEM232, TNF, TPD52L2, VEGFA, VPS13C, ZBED1, ZEB2
Column: LSA-2021-01203_TableS1.xlsx-Gene-Verified

Genes (264): ABCG2, ACKR3, ACVR1, ADAM10, ADAM9, AKT1, AKT3, ALCAM, ALDH1A1, AMOT, ANK2, ANXA3, APOBEC3B, AQP1, AQP4, ARB2A, ARF1, ATAD2, ATM, B3GNT8, BARD1, BAX, BBC3, BCL2, BCL3, BID, BLCAP, BMF, BMI1, BMP6, BRCA1, CAP1, CASP8, CAV1, CBX4, CCN1, CCND1, CCNE1, CCR7, CD274, CD276, CD44, CDK1, CDK4, CFLAR, CHAF1B, CHEK1, CIP2A, CKS1B, CLDN1, CLDN4, CMTM8, COL11A1, CREB1, CTBP2, CTH, CX3CL1, CXCL8, CXCR4, DDIT3, DEDD, DKK1, DKK3, DNMT3A, DUSP1, E2F1, E2F3, EGFR, EGR1, EIF4A1, EIF4E, ELF5, ELK3, ELOB, ENOPH1, ESR1, ETS1, FAP, FASN, FBXW7, FCGR1A, FFAR4, FGF11, FGF8, FIGNL1, FLOT1, FOXC2, FOXM1, FOXO1, FOXP3, FOXQ1, FPR2, FTO, GAL, GMFG, GNL3, GPER1, HAVCR2, HAX1, HIF1A, HMGA2, HMGN2, HMGN5, HOXA7, HOXB9, HOXD10, HOXD8, HSPB8, IGF1R, IGFBP3, IGFBP7, IKZF3, IL17A, IL18, IL1B, IL6, IL9, ILK, ING2, IRAK1, ITGA4, ITGB8, JAK1, JAK2, KIT, KLF2, KLF4, KLF8, KMT5A, KRAS, LARP1, LASP1, LGALS1, LIMK1, LOXL2, MACC1, MAP1LC3A, MAPK3, MAPK7, MAPK8, MCM2, MDM2, MET, MMP2, MMP9, MRPL58, MT-CO2, MTDH, MTSS1, MYC, MYO10, MYO6, NANOG, NDRG1, NDUFA13, NEDD9, NET1, NOB1, NOTCH1, NOTCH2, NOX5, NRIP1, NSD2, NTRK2, NUDC, OCLN, OLR1, P2RY2, P4HB, PADI4, PARK7, PARP1, PDCD10, PDLIM5, PDPN, PEG10, PGAM1, PHB1, PIK3R1, PIK3R2, PIK3R3, PIWIL2, PLAC1, PLEKHO1, PLK1, POU5F1, PRAG1, PRDX2, PROM1, PRSS50, PSD, PSMD10, PTEN, PTK2, PTPRJ, PTTG1, RAB23, RAPGEF3, RASAL1, RASGRP3, RASSF5, RBM5, REC8, RHOC, RPL23, RPN2, RSF1, RUNX2, RUNX3, S100A8, SENP1, SETD7, SETDB1, SGK3, SGPP1, SIK1, SKA1, SKP2, SLC3A2, SMAD3, SMC1A, SNAI2, SOCS3, SOX2, SOX9, SP1, SPARC, STAG2, STAT3, STC1, STIM1, STOML2, TACC3, TCEAL1, TGFB1, TGFB2, THY1, TIMP2, TIPE2, TNF, TNFRSF21, TNFRSF6B, TRAF4, TRAF5, TRAF6, TRIAP1, TRIB2, TRIM14, TRIM29, TRIM59, TXNIP, UBE2C, UHRF1, USP39, VEGFA, VSIG4, VTCN1, WNT10B, WNT3, WT1, XIAP, YAP1, ZEB2, ZFAND4
Column: LSA-2021-01203_TableS1.xlsx-Oncology_Reports-Primary_protein-coding_gene_first_gene_if_multiple_studied

Genes (215): ABCB1, ABCC1, ACAN, ACTB, ADAM10, AFM, AKT1, AKT2, AKT3, ALCAM, ALDH1A1, AMOT, ANXA3, AQP1, ARF1, ARG1, ATG5, ATG7, BAX, BBC3, BCL2, BIRC5, BMF, BMP6, BRCA1, CASP3, CASP6, CASP7, CASP8, CASP9, CAT, CAV1, CCNB1, CCND1, CD164L2, CD2, CD276, CD44, CDC6, CDH1, CDH2, CDK1, CDK4, CDKN1A, CDKN1B, CERS1, CFL1, CHEK1, CHEK2, CHPF, CIP2A, CKS1B, CKS2, CLCN3, CMTM8, CTH, CTNNB1, CXCL8, DDIT3, DKK3, DNMT1, DNMT3B, E2F1, EGR1, ELP5, ESR2, ETS1, F2RL3, FAIM2, FAS, FASN, FGF2, FH, FIGNL1, FLNC, FLOT1, FOXC2, FOXD3, FOXQ1, GALNT1, GAPDH, GLUD1, GMFG, GRIA1, HAVCR2, HAX1, HDAC1, HES1, HIF1A, HMGN2, HOXA7, HOXD8, HSP90B1, HSPA1A, HSPA5, IGF1, IGFBP3, IKZF3, IL10, IL17A, IL1B, IL6, IRF4, ITGB8, JAK1, KDR, KIT, KLF8, KRAS, LAMA1, LARP1, LEF1, LGALS1, LGALS2, LGR5, LMO2, MCL1, MGMT, MIF, MITF, MMP2, MMP9, MRC1, MRPL58, MRTFA, MRTFB, MT-CO2, MYC, MYO10, NBN, NDUFA13, NEDD4, NFE2, NOB1, NOTCH3, NOX1, NOX4, NOX5, NSD2, NUDC, OSM, P2RY2, PARP1, PDPN, PHB1, PIK3CD, PIWIL2, PLAC1, PLEKHO1, PLK3, POU5F1, PPARA, PPIA, PRAG1, PRRT2, PTEN, PTK2, PXN, RAB23, RASSF5, RBM5, RHOA, RICTOR, RUNX2, SCGB3A1, SETD7, SETDB1, SGK1, SGPP1, SIK1, SKP2, SLC3A2, SMAD4, SMAD7, SMARCC1, SMC1A, SMG9, SNAI1, SNAI2, SOD1, SOX2, SOX9, SPARC, SPINK5, STAG2, STAT3, STC1, STIM1, STOML2, TAB1, TACSTD2, TAL1, TBXT, TCF4, TCL1A, TGFBR1, THY1, TIMP1, TRAF4, TRAF6, TRIAP1, TSPAN1, TWIST1, TWIST2, USP39, VEGFA, VIM, VPS37A, VSIG4, VSNL1, WNT3A, XIAP, ZEB1, ZEB2, ZFAND4
Column: LSA-2021-01203_TableS1.xlsx-Oncology_Reports-Claim

Genes (283): ABCB11, ABCC1, ABCC11, ABTB3, ACKR3, ACTA1, ACTA2, ACTB, ACTG1, ADAM17, ADAMTS3, ADCYAP1R1, AKT1S1, AKT3, ALG2, AMOTL1, AMOTL2, ANKRD55, API5, ARL6IP1, ARNT, ARX, ASB5, ASTN2, B2M, B3GNT3, BBC3, BCL2, BCL2A1, BCL2L11, BCL7A, BECN1, BIRC5, BSND, CA14, CACNA1C, CADPS2, CALML4, CATSPERB, CBLN4, CBX4, CCNB1, CCND1, CCNE1, CD80, CDC42, CDH1, CDH12, CDH2, CDK1, CDK6, CDKN1A, CDKN2A, CDKN2B, CEP250, CERS6, CFHR1, CFHR3, CHIC1, CIAPIN1, CIB2, CLDN1, COBL, COL9A1, CPAMD8, CPS1, CSMD2, CSNK2A1, CTNNB1, CXCL1, CXCL12, CXCR4, DAB1, DACH2, DAP3, DBN1, DCC, DCPS, DDIT3, DEFB4A, DKK1, DLK1, DNAH2, DNAH8, DPYSL5, DUOX2, DUSP9, EBF2, EFNB2, EGF, EGFR, ELMO2, ENPP7, ERGIC1, ERGIC3, F2RL1, FAS, FCHSD1, FIGNL1, FLT1, FN1, FOXO1, FOXO3, GAL, GALNT17, GAPDH, GAPDHS, GATAD2A, GBP4, GEMIN2, GPC1, GPC3, GPC4, GPR179, GPX1, GRIK3, HAVCR2, HCCS, HCN1, HDAC4, HDHD2, HIVEP2, HMBS, HOXA4, HTR2C, IDE, IDO1, IGFBP7, IGHMBP2, IL18, IL1B, KAT2B, KAZN, KCNH2, KDM3A, KDR, KIR2DL3, KLF4, KLK14, KMT5A, KPNB1, KRAS, KREMEN1, KRT1, KRTAP24-1, LAMB1, LAMP3, LDAH, LIMK1, LLGL2, LOXL4, LRRC14B, LTF, LY96, MAP3K7, MAST4, MBTD1, MCL1, MCM2, MEAF6, MED13L, MET, MGMT, MLLT10, MMP1, MMP7, MMP9, MSH4, MST1R, MTBP, MTDH, MYC, MYCBP, MYL3, NCAN, NDUFA13, NEDD4L, NF1, NLRP2, NOB1, NOS1AP, NOX4, NOX5, NR4A1, NRG3, NRK, NTRK3, OCLN, OLA1, OR4E2, OVGP1, P2RY12, PARD3, PARP1, PCNA, PDCD4, PDE4D, PDE6H, PGK1, PHF10, PIAS3, PLCL2, PMAIP1, POU2F2, POU5F1, PPARGC1A, PPIA, PPP1R10, PRPF31, PSMB9, PTEN, PTPN1, PTPRN2, QSOX2, RAC1, RASGEF1C, RASGRF2, RBBP4, RBBP6, RBM10, RC3H2, RECK, RELA, RGS12, RHO, RIPOR3, RNF216, RNF24, ROCK1, RPS16, RPSA, RSPO2, RTL1, SATL1, SCIN, SEC14L1, SIRT1, SLCO5A1, SNAI1, SNAI3, SNAP47, SOX9, SPAG9, SRP54, SRSF1, STAT3, STIL, SV2C, SYNRG, TENM2, TFAM, THRB, THY1, TIAM1, TLR4, TMED5, TP53TG5, TPD52L2, TPT1, TTC39C, TTLL7, TVP23C, TWIST1, TYK2, UNC13B, UTRN, VAV2, VCF1, VEGFA, VGLL3, VIM, VMAC, WASF2, WNK3, WNT1, ZEB1, ZEB2, ZNF263, ZNF449, ZNF662, ZNF75A, ZNF782, ZNHIT6
Column: LSA-2021-01203_TableS1.xlsx-Oncology_Reports-Verified

Genes (384): ABCG2, ACKR3, ACVR1, ADAM10, ADAM19, ADAM8, ADAM9, AKT1, AKT3, ALCAM, ALDH1A1, AMOT, ANK2, ANXA1, ANXA2, ANXA3, APOBEC3B, AQP1, AQP4, ARB2A, ARF1, ATAD2, ATM, B3GLCT, B3GNT8, BARD1, BAX, BBC3, BCL2, BCL3, BCS1L, BID, BLCAP, BMF, BMI1, BMP1, BMP6, BRCA1, BRD4, BRIP1, BRK1, BTD, CAP1, CASP8, CASZ1, CAV1, CBX4, CCN1, CCN2, CCN4, CCNB2, CCND1, CCND2, CCNE1, CCR7, CD274, CD276, CD2AP, CD34, CD44, CDH1, CDK1, CDK4, CEP131, CFLAR, CHAF1B, CHEK1, CIP2A, CKS1B, CLDN1, CLDN4, CMTM8, COL11A1, COL5A1, CREB1, CTBP2, CTCFL, CTH, CUL4A, CX3CL1, CXCL12, CXCL8, CXCR4, DDIT3, DEDD, DKK1, DKK3, DLL1, DNMT1, DNMT3A, DSPP, DUSP1, E2F1, E2F3, ECSCR, EGFR, EGR1, EIF4A1, EIF4E, ELF5, ELK3, ELOB, ENOPH1, ERBB2, ERBB3, ESR1, ETS1, EZH2, FADD, FANCL, FAP, FASN, FBXW7, FCGR1A, FFAR4, FGF11, FGF8, FIGNL1, FLOT1, FMO3, FOXC2, FOXM1, FOXO1, FOXP3, FOXQ1, FPR2, FSCN1, FTO, GAL, GJA1, GMFG, GNA13, GNL3, GPER1, GPR137, GSTM1, GSTP1, HAVCR2, HAX1, HDAC1, HIF1A, HK1, HMGA2, HMGB1, HMGN2, HMGN5, HNRNPA1, HOXA7, HOXB13, HOXB9, HOXD10, HOXD8, HSD17B3, HSPB8, HTR3B, IGF1R, IGFBP3, IGFBP7, IKZF3, IL12B, IL17A, IL18, IL1B, IL6, IL9, ILK, ING2, IRAK1, ITGA4, ITGB8, ITSN1, JAK1, JAK2, KCNH1, KIR2DS1, KIT, KLF2, KLF4, KLF5, KLF6, KLF8, KMT2A, KMT5A, KRAS, LARP1, LASP1, LATS2, LGALS1, LGMN, LIMK1, LOXL2, MACC1, MAP1LC3A, MAP3K10, MAPK3, MAPK7, MAPK8, MCM2, MDM2, MED19, MET, MMP13, MMP14, MMP2, MMP9, MRPL58, MT-CO2, MTDH, MTHFR, MTSS1, MYC, MYD88, MYO10, MYO6, NAMPT, NANOG, NDRG1, NDUFA13, NEDD9, NET1, NEUROG3, NKX2-5, NOB1, NOTCH1, NOTCH2, NOX1, NOX5, NPPA, NRAS, NRIP1, NSD2, NTRK2, NUCB2, NUDC, OCLN, OLR1, P2RY2, P4HB, PADI4, PAK1, PARK7, PARP1, PDCD10, PDCD4, PDK1, PDLIM5, PDPN, PEBP4, PEG10, PGAM1, PHB1, PHGDH, PIK3R1, PIK3R2, PIK3R3, PIWIL2, PLAC1, PLAC8, PLCE1, PLEKHA5, PLEKHO1, PLK1, POU5F1, PPM1D, PPP4R1, PRAG1, PRDX2, PRKCE, PROM1, PRSS50, PSD, PSMD10, PTBP1, PTEN, PTGS2, PTK2, PTPRJ, PTTG1, RAB18, RAB23, RAB27A, RACK1, RAD18, RAPGEF3, RASAL1, RASGRP3, RASSF5, RBM5, RDH12, REC8, REG3A, RGS17, RHOC, RPL23, RPN2, RPS15A, RSF1, RTKN, RUNX2, RUNX3, S100A8, SATB2, SENP1, SETD7, SETDB1, SGK3, SGMS1, SGPP1, SIK1, SKA1, SKP2, SLC3A2, SMAD3, SMC1A, SMURF2, SNAI2, SOCS3, SOS1, SOX10, SOX11, SOX2, SOX9, SP1, SPARC, SRC, STAG2, STAT3, STC1, STIM1, STOML2, TACC3, TAGLN2, TBX1, TBX3, TCEAL1, TCF7, TCTN1, TFAM, TFAP2C, TFF1, TGFB1, TGFB2, THY1, TIMP2, TIPE2, TNF, TNFAIP3, TNFRSF21, TNFRSF6B, TOP2A, TP53, TPD52L2, TPI1, TPO, TRAF4, TRAF5, TRAF6, TRIAP1, TRIB2, TRIM14, TRIM29, TRIM59, TUBB3, TUSC3, TXNIP, UBE2C, UHRF1, USP39, VDR, VEGFA, VSIG4, VTCN1, WIF1, WNT10B, WNT3, WNT5A, WT1, XIAP, YAP1, YWHAE, ZEB1, ZEB2, ZFAND4, ZFX
Column: LSA-2021-01203_TableS1.xlsx-All_sequences-Primary_protein-coding_gene_first_gene_if_multiple_studied

Genes (295): ABCB1, ABCC1, ABCG1, ABCG2, ACAN, ACTB, ADAM10, ADAM8, AFM, AKT1, AKT2, AKT3, ALCAM, ALDH1A1, AMOT, ANXA3, AQP1, ARF1, ARG1, ATG5, ATG7, BAX, BBC3, BCL2, BGLAP, BIRC5, BMF, BMP6, BRCA1, CASP3, CASP6, CASP7, CASP8, CASP9, CAT, CAV1, CCN2, CCN4, CCNB1, CCND1, CCND2, CD164L2, CD2, CD274, CD276, CD2AP, CD44, CDC6, CDH1, CDH2, CDK1, CDK2, CDK4, CDKN1A, CDKN1B, CERS1, CFL1, CHEK1, CHEK2, CHPF, CIP2A, CKS1B, CKS2, CLCN3, CMTM8, CTCFL, CTH, CTNNB1, CXCL8, CYP1A1, DDIT3, DKK3, DLL1, DNMT1, DNMT3B, E2F1, EGFR, EGR1, ELP5, ENPP1, EPHA2, ERBB3, ERCC1, ESR2, ETS1, EZH2, F2RL3, FADD, FAIM2, FANCL, FAS, FASN, FGF2, FH, FIGNL1, FLNC, FLOT1, FOXC2, FOXD3, FOXP3, FOXQ1, FPR2, GALNT1, GAPDH, GCG, GJB3, GLI1, GLS, GLUD1, GMFG, GNA13, GRIA1, GSK3B, GSTM1, GSTP1, GSTT1, HAVCR2, HAX1, HBA2, HDAC1, HES1, HGF, HIF1A, HMGB1, HMGN2, HOXA7, HOXD8, HSD17B3, HSP90B1, HSPA1A, HSPA5, HTR3B, IGF1, IGFBP3, IKZF3, IL10, IL12B, IL17A, IL1B, IL6, IRF2, IRF4, ITGB8, ITSN1, JAK1, KCNH1, KDR, KIT, KLF8, KRAS, LAMA1, LARP1, LEF1, LGALS1, LGALS2, LGMN, LGR5, LMO2, MACC1, MCL1, MDM2, MED19, MGMT, MIF, MITF, MMP1, MMP2, MMP9, MRC1, MRPL58, MRTFA, MRTFB, MT-CO2, MYC, MYL1, MYO10, NBN, NDUFA13, NEDD4, NFE2, NOB1, NOTCH3, NOX1, NOX4, NOX5, NR4A2, NSD2, NUDC, OSM, P2RY2, PAK1, PARP1, PDCD4, PDPN, PEBP4, PHB1, PHGDH, PIK3CD, PIWIL2, PLAC1, PLAC8, PLEKHO1, PLK3, POU5F1, PPARA, PPIA, PRAG1, PROM1, PRRT2, PTEN, PTK2, PXN, RAB23, RASSF5, RBM5, RHOA, RHOH, RICTOR, RPL30, RPS15A, RUNX1, RUNX2, RUNX3, SATB2, SCGB3A1, SETD7, SETDB1, SGK1, SGPP1, SIK1, SKP2, SLC19A3, SLC3A2, SMAD4, SMAD7, SMARCC1, SMC1A, SMG9, SNAI1, SNAI2, SOCS3, SOD1, SOX2, SOX6, SOX9, SP4, SPARC, SPINK5, SPP1, SRC, SST, STAG2, STAT3, STC1, STIM1, STOML2, TAB1, TACSTD2, TAL1, TBX1, TBX3, TBXT, TCF4, TCL1A, TFF1, TGFBR1, THY1, TIMP1, TNFRSF12A, TPD52L2, TPO, TRAF4, TRAF6, TRIAP1, TSPAN1, TUBA1B, TUBB3, TWIST1, TWIST2, USF1, USP39, VDR, VEGFA, VIM, VPS37A, VSIG4, VSNL1, WIF1, WNT1, WNT3A, WNT5A, XIAP, ZEB1, ZEB2, ZFAND4
Column: LSA-2021-01203_TableS1.xlsx-All_sequences-Claim

Genes (426): ABCB1, ABCB11, ABCC1, ABCC11, ABCC4, ABCG2, ABTB3, ACKR3, ACTA1, ACTA2, ACTB, ACTBL2, ACTC1, ACTG1, ADAM17, ADAMTS3, ADCYAP1R1, AKT1S1, AKT3, ALG2, AMOTL1, AMOTL2, ANKRD55, ANLN, API5, APOB, AREL1, ARHGAP35, ARL6IP1, ARNT, ARX, ASB10, ASB5, ASL, ASPHD2, ASTN2, B2M, B3GNT3, BBC3, BCL2, BCL2A1, BCL2L11, BCL7A, BECN1, BIRC5, BMI1, BSND, CA14, CACNA1C, CACNB2, CADPS2, CALML4, CASP3, CASP8, CATSPERB, CBLN4, CBX4, CCN5, CCNB1, CCND1, CCNE1, CCP110, CD80, CDC42, CDH1, CDH12, CDH2, CDK1, CDK6, CDKN1A, CDKN2A, CDKN2B, CELF1, CEMIP, CEP250, CERS6, CFHR1, CFHR3, CFLAR, CGNL1, CHIC1, CHSY3, CIAPIN1, CIB2, CLDN1, CMTM3, COBL, COL9A1, CPAMD8, CPNE4, CPS1, CPXM2, CSMD2, CSNK2A1, CTNNB1, CTNNBIP1, CUX1, CXCL1, CXCL12, CXCR4, CYP1A1, DAB1, DACH2, DAG1, DAP3, DBN1, DCC, DCPS, DDIT3, DDX51, DEFB4A, DESI1, DKK1, DLGAP2, DLK1, DMXL1, DNAH2, DNAH8, DNMT1, DNMT3A, DPY30, DPYS, DPYSL5, DUOX2, DUSP9, E2F1, EBF2, EDN1, EFNB2, EGF, EGFR, ELMO2, ENOX1, ENPP7, ERCC2, ERGIC1, ERGIC3, EXOC7, F2RL1, F8, FANCD2, FAS, FBN1, FCHSD1, FGFR1, FIGNL1, FLT1, FN1, FOXA3, FOXC1, FOXO1, FOXO3, FPR1, FSTL4, GABRB2, GAK, GAL, GALNT16, GALNT17, GAPDH, GAPDHS, GATAD2A, GBP4, GDA, GEMIN2, GJB4, GLP2R, GNAO1, GPC1, GPC3, GPC4, GPC6, GPR179, GPX1, GRIK3, GSE1, GSTM1, GSTT1, GYPC, HAVCR2, HBA1, HCCS, HCN1, HDAC4, HDGF, HDHD2, HIF1A, HIVEP2, HMBS, HMGA2, HOXA4, HTR2C, IDE, IDO1, IGF1, IGFBP7, IGHMBP2, IL10, IL18, IL1B, INPP5F, INSIG2, IRF2BP1, IRF8, KAT2B, KAZN, KCNH2, KCNJ6, KCNT1, KDM3A, KDR, KIR2DL1, KIR2DL3, KLF4, KLF7, KLF8, KLK14, KMT5A, KPNB1, KRAS, KREMEN1, KRT1, KRTAP24-1, LAMB1, LAMP3, LDAH, LIMK1, LLGL2, LOC107987464, LOXL4, LRRC14B, LSM2, LSM5, LTF, LY96, MACC1, MANBA, MAP3K7, MAPK8, MARK3, MARK4, MAST4, MBD1, MBTD1, MCC, MCL1, MCM2, MEAF6, MED13L, MED19, MEF2D, MET, MGMT, MICAL3, MLLT10, MMP1, MMP3, MMP7, MMP9, MSH4, MST1R, MTBP, MTDH, MYC, MYCBP, MYL3, NCAN, NCOA7, NDRG4, NDUFA13, NDUFV2, NEDD4L, NF1, NKX6-1, NLGN1, NLRP2, NME1, NOB1, NOS1AP, NOTCH2, NOX4, NOX5, NPRL3, NR4A1, NRG3, NRK, NSD3, NTRK3, OBSCN, OCLN, OLA1, OR4E2, OVGP1, P2RY12, P3H2, PARD3, PARP1, PCNA, PDCD4, PDE4D, PDE6H, PEBP1, PGK1, PHF10, PIAS3, PKM, PLCD1, PLCL2, PMAIP1, PNO1, PNPLA7, POU2F2, POU5F1, POU6F1, PPARGC1A, PPIA, PPP1R10, PRPF31, PSMB9, PTEN, PTPN1, PTPRN2, QSOX2, RAC1, RAD18, RASGEF1C, RASGRF2, RBBP4, RBBP6, RBM10, RC3H2, RECK, RECQL5, RELA, RGS12, RHO, RIPOR3, RNF212, RNF216, RNF24, ROCK1, RPL37A, RPS16, RPS18, RPSA, RSPO2, RTL1, SATL1, SCIN, SDHB, SEC14L1, SERPINI1, SETDB1, SGK2, SINHCAF, SIRT1, SLC6A9, SLCO5A1, SLFN5, SMAD3, SMAD6, SMURF2, SNAI1, SNAI3, SNAP47, SNX29, SOX9, SP3, SPAG9, SRP54, SRSF1, SSTR2, STAB2, STARD4, STAT3, STIL, STYXL2, SV2C, SYNRG, TAB2, TACC2, TBCK, TBX5, TENM2, TFAM, THRB, THY1, TIAM1, TIMP1, TLN2, TLR4, TMED5, TMEM232, TNF, TP53TG5, TPD52L2, TPT1, TTC39C, TTLL7, TVP23C, TWIST1, TYK2, UNC13B, UTRN, VAV2, VCF1, VEGFA, VGLL3, VIM, VMAC, VPS13C, WASF2, WNK3, WNT1, ZBED1, ZEB1, ZEB2, ZFP36L2, ZFX, ZNF263, ZNF449, ZNF662, ZNF75A, ZNF782, ZNF81, ZNHIT6
Column: LSA-2021-01203_TableS1.xlsx-All_sequences-Verified

Genes (46): ABCB1, ABCC1, CAPNS1, CCND2, CUL4A, DKK1, ERCC2, EZH2, FANCL, FBXW7, GSTP1, HDAC1, HIF1A, HMGB1, HOXB13, IL6, ING5, ITGB8, KEAP1, KLF4, MAP3K10, MCL1, MUC1, MYC, NOX1, PARP1, PDCD4, PEBP4, PLAC8, PRKCE, PROM1, PTEN, RHOB, RHOF, RRM1, RRM2, RUNX2, SMURF2, SNAI1, SOS1, TFAP2C, TNFAIP3, TP53, WIF1, WNT5A, ZEB1
Column: LSA-2021-01203_Supplemental_Data_3.xlsx-All_C_G_Corpus_articles-Primary_protein-coding_gene_mentioned_in_title_abstract

Genes (28): ABCC1, CCND2, CUL4A, DKK1, EZH2, FANCL, FBXW7, GSTP1, HDAC1, HIF1A, HMGB1, HOXB13, IL6, ITGB8, MAP3K10, NOX1, PARP1, PDCD4, PEBP4, PLAC8, PRKCE, PTEN, SMURF2, SOS1, TFAP2C, TNFAIP3, WIF1, WNT5A
Column: LSA-2021-01203_Supplemental_Data_3.xlsx-Problematic_C_G_Corpus_articles-Primary_protein-coding_gene_mentioned_in_title_abstract

Paper: PMC8807875
